Paper: PMC4928884 (part 3 of 5)
Gene lists read by software from the paper's tables and supplementary files (Rummagene). Names were converted to human gene symbols, whatever the organism studied; row order is not kept.

Column: pgen.1006122.s006.xlsx-Pathway_20-Gene
Genes (22): FGF10, NEUROD1, PKLR, SLC2A2, FOXA2, NR5A2, AKT1, NKX2-2, PDX1, HES1, PTF1A, FOXO1, AKT3, PAX6, ONECUT1, HNF4G, AKT2, INSM1, RBPJ, IAPP, NKX6-1, MAFA

Column: pgen.1006122.s006.xlsx-Pathway_21-Gene
Genes (45): KATNA1, MCM5, PNN, CDC20, NCAPD2, SMC4, MCM4, ASF1A, UBE2S, TOPBP1, MCM6, HMMR, STMN1, CENPA, DNMT1, NDC80, CEP57, SKP2, MYBL2, CDC7, CDKN2C, NASP, MSH2, MCM2, EZH2, NCK1, SNRPA, EXOSC8, RFC3, RPIA, LBR, CNOT9, FOXM1, SRSF11, TCERG1, MRE11, CDK1, AURKB, TTF2, USP1, MTF2, DNA2, RAD54L, ILF3, TFDP1

Column: pgen.1006122.s006.xlsx-Pathway_22-Gene
Genes (1357): SSBP1, BANP, SYF2, MC1R, NKTR, EIF4B, ARHGAP17, SEC14L2, PRELP, PTCH1, MYOT, PRKAR2A, LAMP1, MACROD1, AOPEP, VRK2, EMID1, MED6, NKIRAS2, CACNA1G, ZNF195, TPTE, GMPS, PLAGL2, GCFC2, SERPINI2, DESI2, AGFG2, ZBTB17, ROCK1, RGS9, MPST, ABCB6, SUV39H2, NELFA, KPNA6, TTN, SUN2, ZNF544, CACNA1A, SERPING1, BRD4, ENTREP1, AK2, RPL13, FBXL5, SART1, SPIB, DDX6, ANP32B, MR1, WWP2, DRD2, MRC2, CTAGE1, HSPBAP1, STIM1, TF, KITLG, ADD3, USP13, EVI2A, UGCG, PLD2, ACSL1, RBMS3, LRRFIP2, MAPK12, ZNF175, CLASRP, CDC25B, LRP10, PTPRK, FEZ1, LAMA2, CASP3, SYNC, LGALS14, TBC1D5, SLAMF1, TNFRSF11B, TNC, RBCK1, BTRC, NFX1, MET, KLF1, DUSP22, NQO1, ILKAP, A4GNT, LITAF, CREBBP, MRPL57, GLCE, AGMAT, CARM1, FBXO11, MFAP1, KLK13, MITF, ANXA1, DAZAP2, TCN2, HS1BP3, GNA12, EP300, CCNI, NADK, SERTAD2, KLHL20, SLC25A40, EMP1, LARGE1, IFNG, SAP30BP, PHC2, ZNF133, TRIP4, H2AZ2, RIOK3, VCAM1, USP7, TCF7L1, STAG1, LPIN1, RAB1B, SFSWAP, DHODH, PML, WIPI2, NFKB1, RYBP, SMARCC1, NPTXR, NAGA, MMP2, ZC3HAV1, AQP6, RASL12, DUT, JADE1, HNRNPH3, MAPKAPK2, CHD2, DAPK2, CRKL, GOLGA1, SMAD4, ZFHX3, ZNF277, MX2, SEMA4C, NAV2, NUFIP1, DTNA, SH3GL3, PNISR, SLC13A1, MTIF2, SFXN3, AGTR1, ZDHHC11, NOSIP, SORBS1, TNFRSF1A, BCAN, GPR65, GNAI3, SGPL1, LRRC1, PIM1, HS2ST1, PRLR, TBX6, MPHOSPH8, ZNF264, PRMT2IP, PIP4K2A, TIPARP, RPL37A, ENOSF1, PDSS1, PRCP, ZMYM4, FOXN3, CYP2C9, CUX1, NTRK3, DAG1, SCARB1, PAK4, ZNF180, FGL1, SOX13, ZHX3, CLEC4M, PELP1, USP1, EP400, NDST1, TPT1, ZMYM5, SMOX, SAV1, KHDRBS1, CTSS, ZFPL1, DDR2, DST, CD2BP2, SSH3, TOPORS, NIPBL, CUL4A, GALNT1, MSX1, EPOR, ADH1B, CH25H, LDLRAP1, DCAF7, SNX11, RGS12, FGF1, TNPO1, PSMC3IP, RBBP6, PHF10, NUMB, SLK, IRF7, JRK, ADAMDEC1, NCAM1, CDK10, REG3A, CNPY3, GTF3C1, EIF2B5, IL18, NCOR2, ENGASE, APLNR, LILRA5, POLR1B, RPGRIP1, PLCE1, TRIM49, MYO1A, SPSB3, CDC42EP4, MXD4, LHX3, KCNK10, KDM3A, ECI1, FICD, PAWR, FADS1, FOXO3, PRPF8, TTLL3, COG2, ATP8B1, TRAK2, PTPRF, BRCA1, NT5C, LSS, SLC11A1, TAGLN, PBRM1, PDLIM3, GGA2, IFIT5, LUC7L2, TAT, CDIP1, PRKD2, NRP2, PPM1F, GSTM5, EFEMP2, NEIL1, GTF2I, GOSR2, FAHD2A, KIF3B, CTSL, MT2A, CYTH1, RBBP5, SLC22A14, RPS6KA1, BBLN, ZBTB35, ARHGAP1, GALNT6, TNFRSF9, HOXB5, ID3, COQ7, MAP3K11, SRPK2, DKK3, REST, APOBEC1, STK10, DCN, NOLC1, TFAP2A, CNOT2, ST6GALNAC4, MYCN, UBFD1, SHMT2, LRP6, CBFB, CCDC9, LSM5, SETD2, CASP9, RNF130, TSPAN2, C1R, RASGRP3, BGLAP, ARG2, KLF5, LMNA, SERPINA4, INSIG1, SGTA, PHF20, RFX4, ARMC8, PGAP6, ACKR3, SLC4A4, PTGDR2, TAF15, HMGCL, DICER1, COQ8A, XBP1, KDM5A, ITGB1BP1, RPL18, G6PC2, GGPS1, FLII, PTGS1, ZIC1, WHRN, MOCOS, TIMM44, ABCD4, JUND, SLC2A1, RANGAP1, ST18, LRP4, SLC12A9, LPL, MYO9B, PSMF1, ADAP1, NUP214, ZNF43, SPEN, WIPF2, PPM1B, SNX6, RALBP1, MAPK1, ERBB4, CALD1, DCLRE1C, ABL1, AIMP2, REC8, MED13, GLI2, CAST, GBP2, IL17RA, AVPR1A, ZMYM2, BIN3, SPAG6, TRMT1L, GNG12, CLIP2, BAZ2A, PDIA4, ACAP2, GJA1, CHFR, INPP1, KLF2, ITGB4, MAT2A, EDNRA, SLC12A3, HLCS, GAS1, MVK, SLC1A7, BTG2, SSR2, WNK1, IL1R1, ZNF444, RNF24, TM7SF3, CDK2, OSBPL11, EPCIP, HMGXB4, RPS6KA5, BAZ1A, AMPD3, CD164, TMT1A, RNPEPL1, WRN, GRB10, CKAP4, APTX, GSTM4, GADD45G, ULK2, DBF4, SAP30, AKAP1, KDSR, KLHL27, WASF2, CACFD1, SLC35A3, TUBA3C, GTF2H3, EVI2B, POU4F2, NFATC3, FUT2, FZD10, SPSB1, LLGL2, CFLAR, U2AF2, CD37, CLEC2D, ITGB5, CD84, AFM, SPARC, NOCT, COPB1, PITPNC1, SEMA4G, ERF, MAP2K3, BTNL3, DLX4, RC3H2, PUM1, TSPAN31, GIMAP5, KCNA6, AGO1, IRAK4, PLAAT4, PLIN3, MYO5C, PRDX6, MALT1, RALY, RXRG, PTCRA, WWTR1, GUSB, VEZF1, C21orf91, LIPG, PDCL, PGM3, ADCY3, GAL3ST1, LDLR, KBTBD2, CASKIN2, HIPK2, SEC62, SMAD1, RPL4, USP48, CXCL2, TSPAN5, DIP2A, PICK1, POMZP3, PRMT2, MMP12, UBAP2, SAFB, PSME4, OSGIN2, TNFAIP8, NOP2, MB, GPX3, SLC14A1, PPP6R3, EDF1, SMC4, MGAT1, ARFGAP2, DAO, CREB3, PIDD1, PLAG1, CCND3, VEGFB, VAMP3, STOM, NENF, IGFBP5, NR2F1, ENTR1, IL6R, ZC3H4, SMAD2, LARP7, RPL5, JAK3, MAP3K3, PARD3, RRAGD, ADGRA3, EEF1A1, SLC9A2, FBXO9, IL15, FOXJ2, SLC19A1, SELL, PI4KB, SPTLC2, PURA, NUP160, SLC35C1, TOB2, ACTR8, CEP350, GRM6, IGF1R, TGIF2, ZFP36L1, PTP4A2, PRP4K, TRIB3, CDC14A, NUP205, RNASE4, RAMP1, UPF3A, LIMK2, ITPKB, NUCKS1, SORD, METTL13, SEMA3B, DHRS9, ALDH3A2, ERCC6, SUPT20H, ODC1, SCAF4, ING2, EPRS1, ECM2, TTF1, SINHCAF, KDM2A, PRPF40A, CUL5, TMBIM1, PSD4, TCOF1, ITGA1, COG4, VPS11, COL8A2, NCSTN, BRAP, CXXC1, EIF5, ACOX3, RNASET2, TCF7, SLC35F2, GTPBP3, ARIH2, SNTA1, PPFIA1, USF2, FAXDC2, TXLNA, GRK6, DSC3, BRD3, UROD, FGF18, C5, CMKLR2, RABGAP1, TBC1D2, RASGRP2, ZFTRAF1, GPR107, TJAP1, CDK13, LZTR1, PTH1R, HERC5, EDAR, PPFIBP2, ELF2, CSRP2, ZBTB10, EIF2AK2, DCP1A, NBAS, BMP10, RBL1, SNRK, TES, UBN1, UVRAG, ZNF236, MTMR11, H3-3B, HADHA, PDE4D, PLAGL1, PABPC3, GADD45B, PTTG1IP, PABPN1, HELZ, SMARCD1, LTBP3, ROS1, TYK2, YY1, GTPBP8, APOC1, PCDH9, CANT1, RNF216, MYO10, CALML4, PZP, RPL28, BMP2K, PLOD1, SPAG9, FAM193A, BFAR, MRM3, JUN, RNF8, GAB2, SMAD5, STAT6, GGT1, RHBDD3, PLSCR3, RBMS2, CD86, HOXC4, TGIF1, ABCA2, DDX18, FMO2, DSE, GPR162, CHD1, SERTAD3, ARID4B, NOP53, RBPMS, CLEC2B, ZNF24, NOP56, RGS16, USP3, SCAMP2, GALNT10, EXPH5, RNF19A, PAPPA2, TPI1, BIRC2, ZNF473, NAMPT, HSP90AA1, RARB, MMP16, PACSIN2, TNS3, TLE3, GAST, ZNF148, ETV7, TUBA1A, PPP2R5D, HBEGF, SET, ITSN1, COL4A3, SGK2, TP53, CAPN3, EFEMP1, PABPC1, DAAM1, FBN2, MTF1, IL6ST, MYRF, AHCTF1, RIMS2, KAT2B, NFKBIA, CA1, NCAPD2, KPNA1, AZGP1, H2AJ, GSTT2, POGZ, SH3BP2, SLC7A6, SEMA3F, ARHGAP26, POLH, FKBP8, MRAS, TENT5A, ATF5, MYBPC1, FBXL7, THOC1, ST8SIA1, TNFRSF10B, MT1H, TMBIM6, EXOSC8, REPIN1, MAFB, ZNF83, NRXN2, MATN2, SGK1, SLC38A1, TUBA8, ELSPBP1, STX5, NID1, SRRT, SSPN, LMNB1, PHF21A, ASB1, PCDH17, CTRC, FOXO1, CRADD, PTBP3, PDE3A, ZNF202, MYL4, KIF5B, NFATC1, HTATIP2, MAN2B1, PCM1, TPD52L2, HTRA2, PDPN, MSH4, APOL2, HMCES, APP, CASC3, SAXO6, COL1A2, FYN, VRK3, NAP1L1, GLRA3, RO60, CIZ1, UNG, HSBP1, HTN1, CYP39A1, GOLGA4, GAS2L1, HSPB8, ZNF211, JMJD6, INSR, E2F5, PLCG2, RUNX2, LILRA2, FBXO2, ATG3, SEC11A, ADARB2, MYBL1, DENND2B, DPF3, POLR1D, TMPRSS3, SP110, TOM1, SLC25A21, SEC24C, CEBPD, NR4A3, KMT2A, ABCA1, TGFB1I1, CD22, MAZ, ZFHX4, TRAM1, FBXW4, TAOK2, ZNF410, ESS2, VCAN, SMARCC2, PLCL1, RBPJ, CDKN2C, IFNA16, TASOR, AVEN, CSNK1A1, CSDE1, EPS8, EGF, SOCS3, COLGALT2, GGA1, VEGFC, PDSS2, MARK3, SCRIB, ERP44, FYCO1, TDG, HDGF, AKT3, YES1, CPM, HBP1, SNAI2, IFT74, SRCAP, MYO1E, PLA2G5, KIF14, AKAP13, AKAP8L, COL21A1, TPRA1, MYO1C, PLOD3, MTUS1, APOC4, ITPK1, AKAP9, MAX, RBM4B, RALGPS1, TNIP1, KTN1, CAVIN1, GOLGB1, TSC22D4, SLC29A2, ATP10D, RNGTT, CASP6, PPM1D, MAP4, MCL1, SF3A3, PAK2, IFNA5, IFRD2, COL7A1, NFE2L1, GNAZ, CD248, AAR2, BCAT2, SP100, LAMC1, MBP, PPP1CC, ZNF274, PEBP1, ISLR, OGG1, SEC63, FEZ2, POLR1C, PDE4C, IKZF4, C3orf18, DMC1, ITGA6, NPRL3, ATG4B, HSPB2, S100A11, WDR6, TFEC, PBXIP1, SNRNP70, CP, TP53AIP1, USP4, PTPRH, ITGA10, BCAM, CMTM6, LRCH4, FTL, RAB13, CPNE3, IRS2, PTPA, NGDN, ZNF136, CYP4F3, CSF1, RAD1, IGSF6, ALDH1A2, LAT2, TRPV1, UBE3B, SRRM2, TPD52, KPNB1, ABLIM1, CAPN15, TREX1, QKI, BTG3, ITPKC, CBLB, IFI16, ZNF253, ERAP1, LAMA4, PIK3C2B, EGFR, HNRNPUL1, PRPF6, SPHK1, NEK1, ZC3H7B, SLC4A7, GCLC, BMPR1A, CTNNA1, FRAT1, SEPHS1, CTDSPL, TXNIP, EXOSC2, PPP2R1B, TGFB1, TRIM14, HNRNPM, IRF3, IFRD1, MLC1, POLR3C, PHLDA3, CD44, KIF13B, CYP3A4, GFPT2, GOSR1, ZNF350, PPP1R15A, PC, HSD17B7, GYPB, COL6A3, SF3B3, NEK7, MYO15B, CNP, GMEB2, LUC7L3, IL10RB, TNFAIP3, RHEB, RAB31, EFS, NUP98, SUMO3, WWOX, HDAC1, RARRES2, HMGN3, RAC1, ARHGEF15, MYOM1, ZNF337, PIBF1, NUDC, PRRX1, RAB11B, KAT6B, CCR10, DARS1, EEF1G, PILRA, RPL31, PIP5K1A, TLL1, ZNF268, ATP6V1D, SFRP4, CFHR2, TCF20, PFKFB3, TIMM17A, GPRC5B, MACF1, ING4, S100A12, PAH, AKR1C3, C1S, CCZ1, ACVR1B, H1-10, H2BC21, RBM6, NEBL, BAG1, GMFB, MAST2, HAPLN2, MAP7, CCDC59, ZBTB20, BHMT2, EFNA1, APBA3, RPL13A, LONP1, COTL1, AP1B1, INPP5K, ANGPT1, NME3, BAD, GTSE1, TRIOBP, RPL38, NDE1, NPAS3, DYNLT1, ARID4A, GSK3B, ASAP3, B4GALT2, CSNK2A2, EIF5B, CGGBP1, ERLIN2, CCDC69, EWSR1, LIMD1, PPP1R9A, PRAME, SNAPC1, GOLIM4, ZBTB16, MAB21L2, LMBR1L, TEX264, CSNK1E, MYO6, CDC6, FXR1, CDIPT, CDR2L, HNRNPA1, RSF1, TRIM44, NOP14, RHOQ, USP33, SLCO3A1, NUP43, DDX42, ST3GAL4, FBLN1, SEMA3C, MOB1A, FGFR1, CTBP2, EHD1, UBXN1, TFEB, ADCY7, SIRT6, ARID1A, ITGA7, SOX12, RRAGC, CTDSP2, ASAH1, UST, OR2C1, PLOD2, AFF1, CTNS, HMBS, N4BP1, TAS2R16, GDF9, CD1D, PER1, PDLIM4, ELOVL6, SCAMP3, FBN1, MUTYH, USP10, SEC24A, NCAPG, ANXA2, BACH2, FDPS, PLEKHA5, SOX2, RUFY1, SERPINA3, SOX9, PI4K2A, NMB, HDAC7, SOD2, ZNF32, LSM14A, SPAG1, CYP11A1, CHMP1A, ADCY2, EGLN2, CASP4, ARAP2, ZNF12, GTF2H1, SLC25A1, SLC33A1, UBE2L3, SLC2A9, AMOTL2, ACAA1, TRIM24, ARHGEF18, CTBS, LEF1, ACTL6A, TUBD1, DCBLD2, CLEC7A, RALA, PPIG, NEK9, TIMELESS, LYST, MCM7, ZNF7, IL10RA, TNN, LGALS9, BEST1, HES1, SREBF2, BRPF1, ITIH4, AKR1C1, CTDSP1, LRRFIP1, DPYSL3, RHOBTB3, ERAL1, TAF5, USPL1, CD163, CDC5L, SREBF1, PRDM2, CSK, PDGFRB, MZF1, EIF3B, CDC16, ZNF232, BIN1, RPS19, KCNJ14, PTMA, FNBP1, USP22, GFAP, HGF, PGLS, TRIM68, ZFP36, RBM15, ACRV1, SLC2A4RG, OS9, CR1, PSKH1, VGLL4, CLDN5, TGFB2, NFASC, MUC1, ECE1, TMC6, CLDN18, HMOX1, COMT, RABEP1, TNFSF10, SYNM, GBP1, COL18A1, RANBP3, TJP2, SSH1, PTP4A3, VAT1, PDGFB, C7, RAB2A, RPL27A, SNX16, IL1A, TGFBR3, MKRN1, ARPC1B, LDLRAD4, ADGRG1, SAE1, PALLD, ING3, CTNNBL1, SP3, SFN, TLR1, PER2, ZNF160, HDAC4, KCNJ15, LIFR, CLU, BRD1, SALL2, ABCC10, MT1X, TULP3, R3HDM1, KCNN3, NPC1, NNMT, PGC, S100A4, PATZ1, NEU3, SELENOP, IL22RA1, DONSON, PAX6, PNPLA6, PIK3C3, DPH5, SEMA4F, ZNF254, ERBIN, SNED1, CHST3, RIN3, BCL2, PPP1R1A, RYK, TOP3A, GTPBP1, PDLIM2, KLF9, CHRNA6, MAP3K14, KIF2C, NCK1, MXI1, SPOP, PSG3, ENAH, TRIP10, GOLGA3, SIRT2, SCLY, CPT2, TPD52L1, NUMA1, SFTPC, DNAJB2, LARP4, MAFF, SLC26A2, FADS3, ATP6V0E1, CD58, PLA2G6, CTSH, ALMS1, ITPRID2, KLF7, RRBP1, CFAP410, LTBP2, RNASEH2A, TACC1, HRH4, FAM107A

Column: pgen.1006122.s006.xlsx-Pathway_23-Gene
Genes (484): UHRF1, SIVA1, C4orf46, CTDSPL2, KNSTRN, MTFR2, DTL, BIRC5, ZNF704, ASPM, NLE1, THAP12, ANKRD6, NES, ADGRL2, TONSL, VOPP1, AUNIP, LYAR, GRWD1, MAP3K20, RAD18, INCENP, FAM111A, PBXIP1, SLC1A3, CMC2, DNA2, SPDL1, POLE2, HYLS1, IFFO2, TPX2, CDCA7, LASP1, SLC9A5, SGO1, SASS6, HASPIN, MCM6, DSCC1, IMPA2, HAUS4, TBL2, EMP1, SPATS2L, NUP43, IER5L, CASP7, E2F2, DNAJC9, PLEKHO1, CENPM, TIPIN, HMGB2, RPA2, CHAF1B, CDC6, WEE1, SELENOH, ANXA2, ZC3H8, CCDC77, JPT1, HAUS5, PLK4, FAM110A, MCMBP, MREG, ISY1, SPAG5, CDK1, DDAH1, MTLN, SHMT1, PPP2R5C, PIMREG, E2F7, KIAA0586, SMPDL3B, CKAP2, MCM10, ISOC1, E2F1, LPIN2, DEPDC1, FIGNL1, HAUS3, SFXN2, PEG3, SNX25, PXYLP1, DNMT1, LMNB2, PHF19, CDCA2, CACNG4, PDZRN3, CDC45, POC1B, UCHL5, SLC25A10, PLAGL1, CHEK1, BORA, AIDA, RFLNB, LSM4, STIL, NDC80, MYBL1, MCM8, LIN9, RBL1, SNX7, PAWR, TTK, MIS18A, NUF2, MRNIP, NUP107, CEP192, MSH6, FBN2, CDCA5, ERI2, TAL1, MCM3, H1-10, CENPP, BUB1B, MTSS1, XRCC1, POLD3, TIMELESS, POLA2, TERF1, C1orf159, LIN54, HMMR, ZNF367, PIF1, GTSE1, NUP37, TRIM59, CDC7, CENPU, PLK1, CENPQ, CBR3, UPP1, FANCD2, NUCKS1, CENPT, STMN1, ODC1, SKA2, TEAD1, PALLD, ID1, GFOD2, CDKN2C, NT5DC2, MIS18BP1, MCM4, ELOVL6, VRK1, PRIM2, NCAPD2, PALB2, JADE1, HIRA, NEMP1, ANP32E, CENPW, HROB, CIT, MCM7, PMS2, LIMCH1, SUV39H2, DLGAP5, LDHB, H2AZ1, BOK, XRCC2, MDP1, MATR3, NOP58, CHEK2, MNS1, MKI67, DEPDC1B, MYBL2, ESPL1, CSRP2, CENPF, GAP43, PMF1, HJURP, L3MBTL2, RGCC, H2AX, FBXL18, ITGB3, NSD2, TCOF1, RDM1, BRCA2, HAUS1, NEK2, KIF2C, EXOSC8, LSM5, DDX20, CDK2, FSTL1, EZH2, RRP1B, CDC25C, DUSP12, SLC29A2, TAF15, ADGRG6, ENKD1, INSYN2A, NUP210, ATAD2, TAF4, AEN, GEMIN2, ERBB3, TYMS, S100A4, MELK, BEND3, RFC5, PPIH, CCNF, NUP133, CENPH, POLE, ATAD5, BATF3, CEP55, SPRED2, NDC1, CENPL, NCAPG2, TEX30, CPNE8, CDCA8, SNX22, DBF4, TMEM109, PTOV1, STK17B, CASP3, UNG, TEDC1, ECT2, CKAP2L, ATOH8, MMS22L, TRAIP, ARHGAP11A, RECQL4, RAD51, CKS2, FN1, DNAAF2, PRIM1, LIMK1, LARP7, SMC2, HAUS8, USP1, PIDD1, DUT, WDHD1, TGIF2, TMEM97, MAP2, SAMHD1, MCM2, RFC3, GPATCH4, BUB1, DCAF7, ARHGAP18, SMO, SACK1D, ALDH16A1, FEN1, POLD1, CCNA2, LDLR, HAT1, NUCLEOLIN, SPC25, CKAP5, NUSAP1, CYP26B1, NSL1, HSPB6, KIF22, MRE11, CENPE, GOLT1B, RBBP4, RC3H2, CENPA, CCND3, PPARGC1B, STAG1, HELLS, KIF18A, DDX11, ANKRD24, ZRANB3, ESCO2, SPC24, KIF18B, FANCA, SLC7A2, CDKN3, KIF20B, CEP152, IFRD2, SKA3, SHQ1, SKA1, NASP, ETAA1, PABPC1, PTPN6, IFIT2, RRM1, HIRIP3, CIP2A, CTC1, CLSPN, RACGAP1, FAM234A, CCDC34, SPPL2A, NCAPH, CDCA3, MAD2L1, CEP70, AKAP12, TAF5, KPNA2, FIRRM, BLVRB, THYN1, UBE2T, PBK, AURKB, CCDC18, NKD2, SGO2, RFC2, RAD54L, GPR19, CENPK, GEMIN6, NUP54, MXD3, EXO1, CCNK, DDIAS, NUP85, TBC1D31, PAFAH1B3, GAS2L3, TPM1, DLGAP1, PRR11, TMEM107, LRR1, VIM, UTP25, CCNE1, PASK, ROCK1, VCAN, ASPH, TOP2A, WDR62, ADAM23, PSRC1, ALAD, SALL3, CDC20, SMC4, SERPINE2, PA2G4, DOCK5, IGF1R, RRM2, KITLG, LANCL2, STAMBPL1, SART3, DCTD, WDR76, FMNL3, NET1, LIG1, LPCAT4, ERAL1, SEPHS1, RRP12, PTGR1, CCNB2, TTF2, FOXM1, PCLAF, SERTAD4, EME1, ZWILCH, DCTPP1, OIP5, CHLSN, PTN, MAD1L1, GJC3, NOLC1, CCNB1, RAD50, TESC, XPO1, CDCA4, PKMYT1, TTLL4, NCAPG, RNF26, GINS1, GINS2, MEF2C, SHCBP1, MYB, KIF23, PTTG1, TROAP, RANGAP1, SRM, NEURL1B, PDLIM1, LMNB1, ANXA1, ORC1, SRGAP2, TRIP13, UMPS, NMRAL1, CDC25B, PSMC3IP, SPARC, PDSS1, JAK1, SLF1, TRMT61A, FBXO5, ARHGEF39, PTGES2, IQGAP3, CHSY1, ARHGAP19, MCM5, SF1, RIF1, MCRIP2, SKP2, GEMIN5, RCC1, PARPBP, ANGPTL2, KIF20A, AAAS, GPC6, HDAC4, ZC3H4

Column: pgen.1006122.s006.xlsx-Pathway_24-Gene
Genes (159): DMAC2, ZFAND5, MLXIPL, TBL1XR1, PPP6R3, PPP1R3C, PDK1, HIPK2, LAMA4, CSNK2A1, SEH1L, FABP3, JAG1, LTC4S, NID2, ACAD9, PPA1, KIF1C, PPP1R8, ACAA2, CD8A, CISD1, STEAP3, MYO1C, GPAM, CUX1, CSPG4, AKT1, FABP4, MLX, QKI, CP, BPNT1, ECI1, DBT, CAVIN1, SLC25A10, KCNK2, PDCD6IP, TIE1, GID4, CARHSP1, ATP6V0A1, CCN1, HSPG2, SLC25A35, EDNRA, ACAT1, YWHAG, MAPK8IP1, CDH5, PRKCE, LGALS12, SUCLG1, NDN, GALNT2, CYTH1, CA13, LPL, KCNK3, ACSL1, GPD1, RASSF3, EPAS1, VEGFA, SOD2, TFRC, ZNF106, NIPSNAP3A, RAB5B, DLAT, SORBS1, EXTL3, IGFALS, TMEM14C, PLIN5, LRP5, ADISSP, ATPAF2, ART3, GYS1, BMP1, LASP1, EHHADH, SOD3, SCD, CIDEA, RBBP4, RNASE2, C19orf12, PCMTD1, EPB41L2, PDK4, PFKFB3, BCAT2, ECH1, PTGES2, AHCYL1, ACO2, PRKACB, GOLPH3, UBE4A, PRELP, FABP5, KLF15, LETMD1, ETFDH, ERAL1, APOC2, CCNK, ACLY, GM2A, GRB10, MCRIP2, DNM2, TPP2, ACVR1C, BLCAP, IGFBP4, PPARGC1B, MBTPS1, EHD1, IMMT, IDH3B, PER3, COQ8A, LIPA, NID1, SH2B2, AKT2, TMEM109, STOM, UCP1, SFXN1, ETS1, EHD2, BCHE, NR1D1, APLP2, DDX6, TMEM45B, EIF4G1, UBE3A, ADRB3, ACSF2, ST6GALNAC5, MTARC1, WEE1, TUG1, MPZ, PAQR4, TNS1, PRXL2B, P2RX5, SH2B3, PEX6, FSCN1, MTCH2, COX7A1

Column: pgen.1006122.s006.xlsx-Pathway_25-Gene
Genes (15): AKT1, NKX2-2, FOXO1, SLC2A2, PDX1, NKX6-1, AKT2, HNF4G, MAFA, IAPP, PAX6, FOXA2, PKLR, AKT3, NEUROD1

Column: pgen.1006122.s006.xlsx-Pathway_26-Gene
Genes (301): GSTT1, EVI2A, SIRT2, ADIPOR2, DDC, NR1H3, IL12RB2, FCGBP, NUB1, MXI1, FAM3B, AAMDC, JCHAIN, ANK3, PLEKHO1, PAX8, MERTK, CXCL14, DTX1, LTB4R, CD53, CAPN9, RDH5, CYP27B1, CD5, ITGB7, TM4SF5, LYL1, CCL25, RORC, DAD1, CORO1A, TEAD1, PRLR, DDHD2, LTBP4, NUMB, IDO1, CCNA1, SEC14L2, GALM, ALB, CD6, SMPD2, SLC35B1, SLC5A11, DNASE1, DAB1, HAGH, MOV10, IKBKE, CD52, BPHL, ADAM19, MTF2, CHRNG, MGST3, ST3GAL4, PPARA, BMP4, COX7A1, COL18A1, GIMAP4, GGT1, LRP1, RBP4, CD72, SIPA1, CNTROB, TGFB1, GPR12, SEC14L1, MOCOS, MEP1B, TCTA, FLT4, CHST2, CIDEB, ERCC5, GNPDA1, GHRL, PTPRC, DGKA, TSKU, SIRPA, SLC2A2, SOX18, OGN, CAPN3, ATP6V0A1, SLC2A5, PDE9A, CLCN2, KSR1, CYP2S1, AADAC, MLPH, LAPTM5, TNFRSF17, PRPSAP1, CD28, FLT3LG, RBP2, GABRB1, BTD, REG1A, TPH1, CD8A, SELPLG, ADORA2B, CD79B, DNAJB9, USP2, FMNL1, CGGBP1, ERO1B, SLC11A2, ENTPD5, IRF4, EPHX2, LCT, FABP7, ST8SIA4, ARSA, IL2RB, GPD1, ACOX1, CDR2, CD48, ZNHIT3, RMDN3, CASP1, KEAP1, CD2, EDN2, GZMB, TLL1, SLC4A5, IL18, ATP1B1, CD160, DAO, PRRG2, TCEA3, PIPOX, CCL5, GSTM3, CDKN2D, SEL1L, MGST2, PLD4, CD79A, IRF1, LAT2, CDHR5, ADCK1, MEIS2, PAPSS2, GBF1, MCFD2, GALNT10, C1QC, DHRS1, VAV1, CRAT, FABP1, GNS, CX3CL1, TGFBI, CYB5A, SLC22A4, TCF21, ITGAL, TEP1, ICOS, PTPRE, TP53INP2, CPT2, XDH, CNTNAP1, DDR2, ACY3, CYB5R3, WBP2, MYH14, STK10, IL12RB1, CASP6, CDK2AP2, ATP6V0E2, ADH4, TFR2, SYNPO, SLC7A8, DPEP1, PHETA1, VDR, CMA1, CD70, NFIA, GSTK1, ARHGDIB, SULT2B1, CA4, PIK3CD, RUNX2, MYT1L, PCDHA13, ATP2A3, SLC6A4, LIPA, GNA11, ABR, RHOC, RDH16, RAC2, ATP6V0A2, CCK, NBL1, GIP, ACP5, TRIM47, CST7, BARX2, DPT, CMBL, NR1I3, ARG2, ATP6V0B, ZBTB16, CASP3, MOCS1, ACE, FAS, ABCC3, CXCL13, INPP5D, ITGAE, MTTP, SOAT2, MGAT3, CLGN, PLPP1, CD3E, SLC4A4, MOGAT2, C19orf12, NAPSA, SPHK2, GBP2, SRXN1, ITGB2, GCG, UPP1, FLVCR2, GNAZ, LIPE, ACAA1, PC, GGT5, RASSF2, TMEM50B, PCOLCE, ANXA6, NPR3, ITGA3, CASP7, SPIB, SLC5A1, RRAGD, CYP4F3, MYO7A, FGD3, RGS2, VAMP5, CYFIP2, LPGAT1, CTSW, GSTA4, ICAM2, ZAP70, CD3D, ITGAX, POU2AF1, G6PC1, ZNF467, SLC27A4, ABCC2, CCR9, LDB3, CD82, CIDEC, CD22, PAFAH2, BASP1, SOD3, CD3G, S100A13, TOB1, CHPT1, TYROBP

Column: pgen.1006122.s006.xlsx-Pathway_27-Gene
Genes (559): AP3S1, THRSP, CES1, ITGA7, IL1A, DTX1, TRIM32, TP53BP2, IFIT3, HTR4, SLC18A3, CTNND2, GAS2L1, GNA14, ABCC2, TP53, TNFRSF9, SSPN, IL2RB, AP1M2, ATP2A3, TPP2, TPH1, CRCP, HOXD8, PLA2G4A, ALDH9A1, RDX, ATXN10, FFAR3, SYNCRIP, CDX1, ARPP19, TPT1, ATP1B1, SIM1, NCOA2, RPL38, GPD1, FOXB1, KDSR, XPO1, TPM4, RNF17, FOXD3, RGS4, GJC1, TRIM16, TOP2B, UPK3A, INHBB, HMGCS1, SZT2, SLC7A8, USF1, ARF4, TEAD4, RFX4, GCLM, FUT6, BIRC2, FUT7, ODC1, CYP1A2, GCNT2, SERPINB10, CCDC6, ITPR1, SLC9A5, PCLO, ITGA3, HLTF, SYNM, TBX5, APLP1, CCR7, TIMM44, CLDN10, FAT2, RAD23B, CDC42BPA, DDT, CNBP, EPHX1, SNRPD1, REL, SRD5A1, HTR5A, LMCD1, RAB27A, CNTNAP1, IL15, OR1J2, G6PC1, FOXC1, ATP2A1, APBB2, FAU, SNX4, SOX12, SEMA4G, ITGAX, BAD, CCR3, FAT1, RGS12, PAK2, ZNF235, PDPN, CHST10, SIPA1, TFAP2A, TPBG, PIPOX, CFL1, MAP3K5, USP2, HOXD3, ITGA8, MYL12A, CNR1, ANXA10, RPL37, XPC, ST6GAL2, ATP6V0A4, TPM1, ATP1B2, ACSL1, LY6E, ST3GAL3, SLC27A5, MAP3K3, HEXIM1, ETS1, ST3GAL1, MYB, PIK3R3, ATP6V0B, OPRD1, AP1S1, ARHGEF2, CDKN3, GH1, ATP2B2, IL15RA, SNTB2, MTOR, KYNU, TPD52L2, STAG3, TREX1, FASN, CCR9, SMR3A, XRCC6, ALDH2, IFRD2, SLU7, HS3ST3A1, HRK, FBN1, PIKFYVE, AGXT, SERPINC1, DGKH, MKNK1, SLC4A1, RFPL2, GAD2, MYH15, ITGB7, ITGA1, PLA2G5, CFL2, CCR5, CRADD, RPL36AL, TCFL5, HOXC13, LALBA, EXOC5, TCEA1, ATP2A2, AKT2, SCT, GSTM3, SEMA6C, SLC13A1, TPI1, FZD4, POLR2I, AHNAK, NFAT5, H2AC20, IRF4, FCAR, ALCAM, FUT1, PTPRA, HOXD9, CES2, SPTAN1, VTI1B, RLF, VAT1, ITGA4, RP1, LHCGR, ALDOC, MAP3K4, EGR3, MSTN, IL16, FTL, FJX1, ROCK2, EFEMP1, SLC14A1, BTRC, KCNJ10, DMTN, CTSC, ZFP37, PDZD2, CETN3, UROS, RBCK1, AKR7A3, ZCCHC14, FCGR2B, SIM2, PSMD4, AP1G1, USP10, CDK5R2, TLR3, TBP, MED20, CIITA, AKT1, FANCA, FCGR3A, SUCLG2, SPTBN1, MXD1, FUT5, ALDH1A1, PLOD3, CACNA1C, IRS1, RPL37A, ST3GAL4, ALDH3A1, THBS4, YME1L1, GRK1, APP, TFF3, CELF2, CCR8, XRCC3, ITGAE, PALM2AKAP2, FAP, ITGAM, EPHX2, P3H4, SP1, HSD17B4, ITGAV, FABP2, EXO1, SOX11, STX2, SPACA9, AARS1, ACKR3, STAT1, CETP, ITGA2B, KCNC3, OC90, MYBL1, TP53BP1, SDC2, IFNA5, HTR2A, PIM1, IVNS1ABP, SLC34A1, POLD1, FUT2, PNMA1, SERPIND1, ID3, FXYD2, HS3ST1, GLS, C5, ITGAD, XPNPEP1, PSMA6, ERLIN1, MMEL1, EDNRA, HCLS1, FCN1, POLR3G, ASS1, POLR3F, ITGA9, NAPSA, NOP14, LEPR, CD52, TPR, TFR2, MYBPC1, ST3GAL2, PACSIN2, SPARCL1, IFNA6, SEBOX, EFNB3, STAMBP, LRRC41, STK25, GSK3B, TLR1, FLG, ADGRF5, FLI1, ISLR, GLI1, CARM1, ELF5, TGOLN2, ATR, IRF3, SRD5A2, FCGR2A, GLUD1, CSF1R, LEFTY1, GPRC5A, UNC13B, ZZEF1, LDHC, PEX11B, ATP5MG, ENAM, TRHDE, NRAS, ITGA2, PTK2B, ROM1, RGS7, SIX2, FPR3, SLC15A2, SLC9A4, HMMR, GRK3, MELK, MEP1A, MAS1, FXYD3, ZNF230, HTR3A, ATCAY, GPR45, TPD52, IGF2BP1, TBX2, LDB1, SPG7, RFPL3, IFIT2, IFT38, CD79B, RBBP9, ADAM21, ALDH3A2, FBN2, BPTF, RPP40, HTR1D, PLEK, STIM1, PCNX1, NODAL, TFF2, KLF1, CYLD, MTMR6, GLI2, FKTN, FUT8, POSTN, SGCE, FPGS, KIF1A, FCER1G, TRIM3, HS3ST4, SLCO2B1, FAIM2, PPBP, POLH, PLCL2, TRIM21, ALDH1B1, ST6GALNAC2, CCT2, DPF1, INHBA, ISL1, GRSF1, RAB8A, TFPI, GNPDA1, HOXB9, HSPA5, PPA1, SLC37A4, SRC, RFC3, NDRG1, PKP2, GOLGA8A, NFKBIB, SCGB1D2, ATP2B1, TOM1L2, ADAM29, CELF1, CXCL10, TEF, RIT1, POLE, FCN3, GNA13, FCN2, EHD1, CPNE6, SC5D, OPRK1, FCGRT, CD200, DTYMK, MEOX1, NOP2, NINJ2, CREB3, FARSA, LONP1, TP63, OR5L1, FN1, SEC24A, XRCC4, HSPA4, IFI6, RFC1, OGA, ARID3B, PDLIM5, HOXB8, CUBN, ATP1A2, NUDC, FZD2, NFRKB, RAB28, POLE2, APBB1, XRCC1, PTGES3, ITGAL, ALDH3B2, STIL, EIF2B5, BPIFA2, FBP1, FCER2, HMBS, IRGM, SPRY4, ATP1A3, DPF2, MS4A2, GSTT2, FZD1, TOP3A, ITM2B, USP8, OR5I1, AP1G2, DLD, CETN1, NINJ1, ARPP21, CAP1, LTB4R, LBX1, PTGDR2, QKI, ALDH1A3, CABYR, POLB, RFC2, AP4M1, RGS20, RIT2, ITGA5, SLC18A1, PMEL, ATP1A1, APOF, HIBCH, SORCS3, ALAD, HRH3, CNDP2, SNAP25, ZMYM2, XRCC2, PLA2G2A, TERT, EMP3, TWF2, KCNJ12, BMP3, MAT1A, REV3L, ACKR1, ALDH3B1, ATOX1, DLL3, RFX3, MEN1, CYP1A1, PPAT, OR10H2, AP2A1, TPO, VIPR1, FANCF, FBLN1, ATP6V0A1, SRI, TOP1, SYNPO, ERBB4, RFX2, POLR3C, B3GAT2, CNGA1

Column: pgen.1006122.s006.xlsx-Pathway_28-Gene
Genes (353): SNRPA1, CD3D, ACAT2, MYB, ZBTB39, KIF23, SLC7A1, DNA2, SNRNP200, NCK1, POLR2B, XPO1, LIG4, FEN1, MACROH2A1, POLD3, MCM7, RNASEH2A, CDKN3, SUZ12, TTF1, GATA3, SKP2, CDC20, LCOR, BUB1, MAD2L1, SMC3, FNBP4, CPSF6, RAG2, UCKL1, RNASEH2B, DBF4, EXOSC8, CKS2, POLE2, CDKN2C, RBBP5, CASP2, SRSF11, FASTKD2, CD1C, NCAPD2, PAQR3, CCNA2, WDHD1, KIF14, NFATC3, SNRPB, CD3E, ARHGDIB, SRSF3, NEMP1, CNOT3, PIKFYVE, PEX1, CTPS1, BTAF1, CKAP5, MCM5, NFYB, RBBP8, PRKCA, CHAF1A, MSH2, LCK, RB1, NFYA, CDK1, SNRPA, STMN1, TCERG1, CD1A, PRPF4, BAX, CNTRL, ARHGEF7, MCM2, GFRA1, MRPL9, RFXAP, AGPS, SLC25A46, TOPBP1, CHEK2, TUBGCP3, RTCA, HDAC4, KIF20B, ILF3, MAPRE1, IL15, MTF2, PLK4, BUB3, RFC5, ARHGAP19, XRCC5, MELK, ATR, MLH1, RBBP4, LIG3, TBCD, TLK2, HMGN1, CBX1, PPP2R5C, LMNB1, CD1B, SEPHS1, MYBL2, HMGCS1, STIL, NDC80, CLGN, FZD2, NASP, PAICS, POLR2G, TMEM186, FOXM1, DESI2, CDC25B, PNN, AATF, TRIM28, MAZ, NUP93, PHF20, SSBP2, GTSE1, CEP290, TAF4, ORC2, CENPC, TFDP1, RBCK1, PPP1CC, MCM6, EXOSC2, COPS3, PTPN22, CDC27, CENPF, NCAPH, TROAP, CXCR4, MUTYH, STAU2, HLTF, MAT2A, XRCC3, RNF4, IL10, FUBP1, TCF7, ITGA4, COX11, ASXL1, EXOSC9, NINL, TPX2, CCNB2, HMGB2, SSRP1, BCAS2, ASF1A, ADK, TMEM106C, DNTT, KATNA1, CDC6, GINS1, MPHOSPH6, TYMS, SRPK1, CFAP20, TFDP2, NR2C1, CCND3, KIF2C, LEF1, SPC25, GNA15, MDM2, MAP2K6, NAE1, H2AZ2, DTYMK, CSNK2A1, DDB2, RAD1, CDC7, PTDSS1, TIMELESS, DDX23, DCBLD2, DLGAP5, TRIM24, SMC2, TTI1, SIVA1, YTHDC2, CDC25C, RAG1, ITGB3BP, RIF1, CEP57, FANCA, LSM4, ZWINT, CCNF, RALY, MCM3, WDR77, CDC23, DHX15, INSIG1, PRP4K, BUB1B, SMC4, SMC5, ATAD2B, PTTG1, GNPAT, USP1, STAT5A, FADS1, ZBTB35, FRG1, PCCB, ZNF43, E2F1, EZH2, CD47, H2AX, UBR5, ABCC1, NSD2, SAC3D1, TRRAP, CCNB1, BRCA1, TTK, NUP205, PRIM1, NUDT21, ESPL1, BLMH, DNAJC9, RAD51C, ZNHIT3, FANCG, MRE11, CYB5B, PRKDC, CHRNA5, CTCF, RECQL, DDX46, PCLAF, LARP7, CLINT1, UBE2S, POLD1, ANP32E, MED20, ZNF253, NFATC2IP, FRAT2, LIG1, MYBL1, CD2AP, RHOH, RRM2, HIRIP3, SPAG5, KIN, PCNA, RUNX1, RRM1, KCTD20, TRAT1, METAP1, CD1E, EPHB6, PAXIP1, CENPA, IL23A, CASP6, CCR9, ZNF354A, TOP1, BARD1, HSF2, SRP9, UNG, TMPO, FOXK2, TMF1, ZAP70, ALDH1A2, RPIA, LBR, RFC3, AURKB, PRKCQ, TBC1D31, GMPS, DCP2, IDH3B, VAV1, POLE, KDM1A, LCT, TCP1, CPSF4, ELOVL5, FAT1, TOP2A, BRCA2, RAD54L, MKI67, CNOT9, HNRNPUL1, ATN1, GLMN, WRN, HMGXB4, TMEM131L, ACYP1, CENPE, PAK2, CHEK1, ZNF273, GRAP2, DDX11, DNMT1, SMARCA4, HMMR, CDC45, TOX, ZNF85, RCBTB2, CHI3L2, ATP11B, DUT, HDAC3, NOAZFP, TAF1C, TTF2
